Source: Rummagene, which extracts columns of genes from supplementary tables. Genes are given as human symbols even where the study used another organism, and not in the table's order.

Genes (13): MEF2C OSBPL9 SLC17A6 DPYSL5 COL6A1 SSTR2 DLK1 ZDHHC21 TAX1BP1 CSRP2 DPP10 CALB2 CACNG5
Column: 41398_2022_2069_MOESM10_ESM.xlsx-Cluster_2_Gene_List-Cluster_2_DEGs; 41398_2022_2069_MOESM10_ESM.xlsx-GO_Biological_Process_2021-Genes
Caption: Supplemental Table 6

Genes (7): SLC17A6 DPYSL5 MEF2C SSTR2 CACNG5 TAX1BP1 COL6A1
Column: 41398_2022_2069_MOESM10_ESM.xlsx-KEGG_2019_Mouse-Genes
Caption: Supplemental Table 6

Genes (11): DPYSL5 CACNG5 SLC17A6 ZDHHC21 COL6A1 CSRP2 DLK1 MEF2C CALB2 SSTR2 TAX1BP1
Column: 41398_2022_2069_MOESM10_ESM.xlsx-BioPlanet_2019-Genes
Caption: Supplemental Table 6

Genes (12): ZDHHC21 CALB2 OSBPL9 SSTR2 DPP10 COL6A1 SLC17A6 TAX1BP1 CACNG5 DPYSL5 CSRP2 MEF2C
Column: 41398_2022_2069_MOESM10_ESM.xlsx-GO_Molecular_Function_2021-Genes
Caption: Supplemental Table 6

Genes (58): GADD45B PER1 BDNF PLK2 RASL11A WFS1 CSRNP1 KDM6B PSMB5 CEBPB CAMKK1 FBXO33 DUSP1 PHF21B FOSL2 CALB2 C1QL2 SLC30A3 SLC17A6 JUNB OSBPL6 SLC25A25 RASL10A PCDH8 DPP10 NPTX2 EMD FOSB ERRFI1 CACNG5 MEF2C FRMD6 DLK1 GADD45G INHBA NTN5 TAMALIN C2CD4A SERTAD1 PROX1 CDKN1A GCH1 BAG3 ZDHHC21 CENPA EGR4 NR4A2 EGR3 TANC1 FOS ARC DPYSL5 COQ10B DUSP4 TAX1BP1 SSTR2 COL6A1 RPL7A
Column: 41398_2022_Article_2069.nxml--HGNC_Symbol
Caption: each of the 58 genes were used to create a heatmap (Fig. 1B). Table **2**  Differential expression of EGR3-dependent genes in schizophrenia studiesBAG3CDKN1ATAX1BP1DLK1FOSBFOSL2PLK2DUSP1CALB2SLC25A25GADD45BCOL6A1FBXO33SLC30A3MEF2CINHBADPP10WFS1CEBPBPHF21BCAMKK1PCDH8EMDGCH1NPTX2DPYSL5PER1COQ10BRPL7ASERTAD1FRMD6BDNFGADD45GCENPAARCERRFI1CSRNP1KDM6BEGR3TANC1RASL10ASLC17A6TAMALINZDHHC21NR4A2OSBPL6DUSP4SSTR2NTN5CACNG5JUNBFOSPROX1RASL11APSMB5C1QL2EGR4C2CD4A

Genes (8): PSMB5 KCTD4 WFS1 RASL10A CAMKK1 SLC30A3 C1QL2 RPL7A
Column: 41398_2022_2069_MOESM12_ESM.xlsx-Cluster_4_Gene_List-Cluster_4_DEGs
Caption: Supplemental Table 8

Genes (6): RASL10A PSMB5 SLC30A3 CAMKK1 RPL7A WFS1
Column: 41398_2022_2069_MOESM12_ESM.xlsx-GO_Biological_Process_2021-Genes; 41398_2022_2069_MOESM12_ESM.xlsx-GO_Molecular_Function_2021-Genes
Caption: Supplemental Table 8

Genes (5): PSMB5 WFS1 SLC30A3 RPL7A CAMKK1
Column: 41398_2022_2069_MOESM12_ESM.xlsx-BioPlanet_2019-Genes
Caption: Supplemental Table 8

Genes (27): DYRK3 PROX1 FOSB PCDH8 DUSP4 BAG3 TMEM198 EGR3 INHBA PHF21B EMD RTN4RL1 NPTX2 GADD45B GCH1 PLK2 CENPA LINGO1 SOX11 FOSL2 TAMALIN TANC1 BDNF CDKN1A SERTAD1 CSRNP1 MAPK4
Column: 41398_2022_2069_MOESM11_ESM.xlsx-Cluster_3_Gene_List-Cluster_3_DEGs
Caption: Supplemental Table 7

Genes (7): MAPK4 BDNF LINGO1 CDKN1A INHBA GADD45B PROX1
Column: 41398_2022_2069_MOESM11_ESM.xlsx-WikiPathways_2019_Mouse-Genes
Caption: Supplemental Table 7

Genes (29): SLC30A3 SSTR2 SLC17A6 ERRFI1 PROX1 DPP10 PSMB5 DPYSL5 BDNF CACNG5 DUSP4 PER1 CAMKK1 MEF2C BAG3 ZDHHC21 GCH1 CALB2 FOS KDM6B ARC WFS1 SLC25A25 INHBA NR4A2 COL6A1 OSBPL6 EMD CDKN1A
Column: 41398_2022_2069_MOESM16_ESM.xlsx-GO_Molecular_Function_2021-Genes
Caption: Supplemental Table 12

Genes (67): SEMA5A RDH5 LUZP2 NCOR1 LYZ RASL10A AQP1 CSRP2 SLC30A3 GLS CACNA2D1 COL6A1 CLIC6 ANKRD12 DPYSL5 KCNE2 OTX2 CCDC88A KCTD4 RGS7BP TAMALIN LBP PTPRZ1 LUC7L2 EGR3 SLC8A1 FOLR1 C1QL2 PTGDS MYSM1 MEF2C FBLN1 DLK1 GRIA2 EGR2 ACE FCHO2 PGM2L1 CAMKK1 SULF1 CALB2 SLC6A13 UNC13C DOCK10 EPHA7 MSX1 RASA1 WFS1 CLDN2 ENPP2 ZNF280D SSTR2 RGS17 MBNL1 SPOCK3 S100A8 ATP2B2 IGFBP2 CACNG5 COL8A2 STYX WFDC2 SLC13A4 RBM47 ZIC1 KL MTF2
Column: 41398_2022_2069_MOESM7_ESM.xlsx-Table_S1_DEGs_Baseline-GenePattern_Analysis_1_5_fold_Q_0_2
Caption: Supplemental Tables 1–3

Genes (85): S100A8 CEBPB ARC SLC8A1 PLK2 DGKH NPAS4 COL6A1 RASA1 EMD GADD45B CAMKK1 CDKN1A NR4A2 MEF2C FOS ANKRD12 ZFP37 GCH1 PCDH20 SERTAD1 SMARCA1 FBXO33 INMT EGR4 KDM6B PSMB5 YBX3 RASL11A MT-ND4L FNBP1L SLC7A11 FOSL2 TANC1 RPL7A CAMK4 PER1 LONRF3 TAX1BP1 NOL8 DPP10 EPHA7 COQ10B C1QL2 DUSP1 NEGR1 CSRNP1 BAG3 GADD45G UNC13C ZDHHC21 SLC25A25 DUSP6 CALB2 NPTX2 RASL10A FRMD6 TAMALIN CENPA DUSP4 OXR1 IER3 ARPP21 MDGA2 DLK1 FOSB SSTR2 JUNB PCDH8 SLC17A6 EGR3 OSBPL6 DPYSL5 PROX1 PHF21B OGN WFS1 NRXN1 SLC30A3 CACNG5 GJB2 ERRFI1 INHBA CCN2 BDNF
Column: 41398_2022_2069_MOESM7_ESM.xlsx-Table_S2_DEGs_1hr_post-ECS-GenePattern_Analysis_1_5_fold_Q_0_2
Caption: Supplemental Tables 1–3

Genes (91): LBP COL8A2 FOSB RBBP7 MAPK4 CSRP2 ENPP2 CDKN1A CAMKK1 ARC SLC29A4 CEBPB ACER2 C1QL2 LGALS3BP IGFBP2 PRLR SERTAD1 OTX2 FOLR1 IGF2 TANC1 PTGDS DYRK3 RASL10A SOX11 RTN4RL1 GSTM2 BDNF NPTX2 EPHA7 SLC30A3 OSBPL9 GCH1 SLC6A13 PCDH8 GJB2 CLIC6 CAB39L CDKN1C BAG3 KL ACE COL6A1 RBM47 SYNE1 TMEM198 FOSL2 CACNG5 FOS TTR EMD MSX1 LRRN3 KDM6B INHBA WFDC2 SLC17A6 PLK2 SULT2B1 RASL11A SLC4A2 SLC7A14 TAMALIN FBLN1 CLDN2 PRKCD GADD45B DLK1 JUNB HSPB8 CSRNP1 SERPING1 ARPP21 PHF21B LINGO1 AQP1 OGN ZIC1 CENPA CALB2 SLC13A4 SULF1 PROX1 ZMIZ1 SOSTDC1 GLS RDH5 RSPH1 EGR3 KCNE2
Column: 41398_2022_2069_MOESM7_ESM.xlsx-Table_S3_DEGs_2hr_post-ECS-GenePattern_Analysis_1_5_fold_Q_0_2
Caption: Supplemental Tables 1–3

Genes (18): RASL10A BDNF SLC17A6 ARC GCH1 CEBPB DUSP1 EGR3 DUSP4 NPTX2 FOS NR4A2 SLC30A3 TAX1BP1 BAG3 WFS1 JUNB EGR4
Column: 41398_2022_2069_MOESM15_ESM.xlsx-Sheet1-List_of_18_DEGs_that_overlap_between_GandalMicro_schizophrenia_dataset_and_Egr3-_-_and_WT_mice_1h_following_ECS
Caption: Supplementary Table S10 This identified 18 overlapping genes between the two datasets (Supplementary Table S**11**)  Supplemental Table 11

Genes (56): PROX1 FRMD6 ARC RASL10A CALB2 PSMB5 FOS BAG3 RASL11A SSTR2 DPP10 C1QL2 CAMKK1 PLK2 PCDH8 FOSB CEBPB SERTAD1 SLC25A25 COQ10B TAMALIN COL6A1 CACNG5 CENPA CDKN1A GCH1 RPL7A PHF21B EGR4 DUSP1 BDNF OSBPL6 EMD SLC30A3 KDM6B NPTX2 ERRFI1 FOSL2 WFS1 DPYSL5 NR4A2 SLC17A6 ZDHHC21 DUSP4 DLK1 TAX1BP1 INHBA JUNB FBXO33 GADD45G TANC1 PER1 GADD45B EGR3 MEF2C CSRNP1
Column: 41398_2022_2069_MOESM8_ESM.xlsx-Gene_Expn_Values_for_Fig_S1-Gene
Caption: Supplemental Table 4

Genes (17): CEBPB ARC RASL11A FOS SLC25A25 FRMD6 OSBPL6 DUSP1 FBXO33 EGR4 GADD45G ERRFI1 NR4A2 PER1 COQ10B KDM6B JUNB
Column: 41398_2022_2069_MOESM9_ESM.xlsx-Cluster_1_Gene_List-Cluster_1_DEGs
Caption: Supplemental Table 5

Genes (9): ERRFI1 ARC DUSP1 NR4A2 FOS PER1 SLC25A25 OSBPL6 CEBPB
Column: 41398_2022_2069_MOESM9_ESM.xlsx-GO_Molecular_Function_2021-Genes
Caption: Supplemental Table 5

Paper: PMC9360026
